Paper: PMC9975258
Gene lists read by software from the paper's tables and supplementary files (Rummagene). Names were converted to human gene symbols, whatever the organism studied; row order is not kept.

Column: main.nxml--Symbol
Caption: to identify proteins whose phosphorylation was upregulated and downregulated after 1E7-03 treatment (Fig. 3A, **Tables 1**)  Proteins whose phosphorylation was changed by 1E7-03 treatmentMACF1TCEA2DIP2CABI2ACTN4DSG2FBXO42HLA-BHLA-CMORN1PRELID3BSF3B1SRRM5ZNF503-AS2C2CD5SRSF11STAT3FCHO1LRIT2PNCKGRM2PLGPPP1R26SPATA33SPOUT1TRDV1DMAC2MYD88PCDHB14PER1STX18TBC1D29PCCDC7CWC22TRPS1WDFY3SLC6A15FLNAGCC2LRRCC1ZNF362C1QL3C2orf16EGLN1FNDC3AGINS1MYO3ANAV3NHLRC1ODF3OSBPL5TRIOZNF226NEFHASLC8orf34EIF2DGPRC5CTUBA1CCHD4CNTNAP5DDX21FNDC1ARRDC2FANCIGMPPBLONP2LSM14AMETTL1PAHSGSHTRAF3IP3PBX4ZNF197ZNF585BALG3ARHGAP26ARHGEF16BMPR1BC2orf42COL6A2DOT1LDRC7M1APMED15MTG2NSMCE4APHYHD1POMT2QKISCLYSMAD7TAF4TUBA8TUBA1BTUBA4ATUBA4BTYMPUTYZNF90ZNF474ZSCAN18BAHCC1PFKFB3TNRC18OBSCNASPMLOC105370980ASMTLTRRAPANKLE2BTAF1LHX3MAP3K4PGLYRP4POLQPPANPPAN-P2RY11PTPRSTOGARAM1USP47CD99L2GMCL1GMCL2SYNE2CCDC171PGK2SNX18TTC21ABBS7MAGED2MINAR1MVPPKDREJSP140ZNF831DELE1OAS3RTTNERCC6L2FAM187AGCN1RALGAPA1RSC1A1MAP2K2ZNF99FMNL1MAP4MDC1CALD1JPT1MCMDC2TCEANC2GPAMSPSB3CCINPHLPP1TCERG1TUBBTUBB4ATUBB4BCDCA7LEXOC7USP13DCPSHSP90AB1HSP90AB2PPRKYPFN2RFC4CASP8AP2ITSN1WDR59TTNAMPD3TBC1D32VCANRNF213FUT10DNAH7MED23MYEF2AHNAKCERS1DLGAP4DMRT2ERGF8FBLFKBP8IP6K2MGLLMMP2NAXEOGAPPP1R42PYGMRARS2RGS12RGSL1SOGA3TAX1BP1TGOLN2TP53HSP90AA1YKT6FER1L5DSTSCNN1AGLYATL3TGFB2NPM1
Genes (206): C1QL3, FANCI, MYEF2, FLNA, TUBA8, DCPS, MCMDC2, SNX18, LONP2, DLGAP4, CCDC7, METTL1, FAM187A, TUBB, TTC21A, TUBA1C, DOT1L, MED15, NAXE, PPP1R26, TUBA4A, NAV3, CALD1, FNDC1, HSP90AA1, TGOLN2, ARRDC2, PFN2, PFKFB3, DDX21, FER1L5, SCLY, GMPPB, POMT2, ZNF197, SMAD7, RARS2, UTY, STAT3, MAP4, LHX3, TGFB2, CASP8AP2, LSM14A, ZSCAN18, M1AP, GPRC5C, TYMP, TRAF3IP3, CDCA7L, ERG, MTCL3, OAS3, ZNF90, EXOC7, GINS1, ALG3, JPT1, SGSH, SPOUT1, ITSN1, GMCL1, DNAH7, SPATA33, PHLPP1, QKI, PHYHD1, ASMTL, ABI2, EGLN1, SF3B1, C8orf34, FNDC3A, FKBP8, TRIO, NEFH, MAGED2, DSG2, STX18, DST, MGLL, C2orf42, GRM2, CCIN, PGK2, TAX1BP1, ASPM, ZNF831, TP53, ARHGEF16, ASL, GPAM, EIF2D, F8, BBS7, RGSL1, SRRM5, DELE1, TCERG1, MAP3K4, MYD88, RFC4, LRRCC1, FBXO42, POLQ, PPAN-P2RY11, SLC6A15, DIP2C, PNCK, VCAN, PTPRS, TRPS1, CCDC171, CWC22, ZNF226, RTTN, TCEA2, CIMAP1A, RALGAPA1, USP47, HLA-C, SP140, FCHO1, USP13, PCDHB14, MORN1, PER1, NPM1, TOGARAM1, CNTNAP5, ZNF474, OGA, PBX4, SPSB3, COL6A2, DRC7, DMAC2, TUBB4A, PAH, PGLYRP4, MACF1, RNF213, PRELID3B, MVP, SRSF11, OSBPL5, RGS12, PPAN, ACTN4, YKT6, HSP90AB1, GCN1, TCEANC2, WDR59, GCC2, AMPD3, FMNL1, DDI2, DMRT2, TUBB4B, BMPR1B, NHLRC1, SYNE2, BTAF1, MED23, PLG, TUBA4B, MMP2, ZNF585B, TAF4, CD99L2, TRRAP, PYGM, WDFY3, SCNN1A, MDC1, TTN, CERS1, PKDREJ, CHD4, ZNF99, ARHGAP26, GLYATL3, FBL, PPP1R42, OBSCN, IP6K2, MINAR1, ERCC6L2, GMCL2, TNRC18, MYO3A, HLA-B, POFUT3, AHNAK, BAHCC1, TUBA1B, TBC1D32, LRIT2, MTG2, MAP2K2, C2CD5, NSMCE4A, ZNF362, ANKLE2, SPATA31H1

Column: mmc10.docx-0-Symbol
Caption: Supplemental Table S9
Genes (202): ABI2, TUBA4B, TRPS1, POMT2, TNRC18, CCDC171, PKDREJ, TGFB2, PTPRS, C2orf42, MYEF2, ERG, DRC7, FANCI, PAH, PHLPP1, PPAN, DOT1L, SPSB3, ASMTL, DLGAP4, NHLRC1, FKBP8, ALG3, ZNF99, PLG, DDI2, OSBPL5, PCDHB14, IP6K2, PGLYRP4, HLA-B, CCDC7, SRRM5, FER1L5, ZNF831, CDCA7L, DIP2C, GLYATL3, POFUT3, DCPS, SYNE2, MYO3A, SRSF11, GCN1, COL6A2, TUBA4A, EIF2D, FCHO1, FBXO42, EGLN1, MDC1, MAP4, ZNF90, PRELID3B, MVP, C2CD5, RFC4, PHYHD1, TRIO, ZNF197, SF3B1, MAP3K4, NSMCE4A, CASP8AP2, MTG2, ARHGEF16, PPP1R42, OGA, LHX3, TOGARAM1, DNAH7, ZNF226, MED23, ZSCAN18, HLA-C, PYGM, ANKLE2, LRRCC1, FMNL1, TGOLN2, PPP1R26, ZNF474, RALGAPA1, CIMAP1A, F8, FNDC3A, ARRDC2, MINAR1, STAT3, RGS12, MYD88, ASPM, GPRC5C, TRRAP, RTTN, ZNF585B, CALD1, QKI, BMPR1B, GINS1, SGSH, HSP90AA1, GCC2, NEFH, AHNAK, NPM1, TUBB, ERCC6L2, PFKFB3, TCEA2, FAM187A, SNX18, PBX4, TCEANC2, FBL, DST, ITSN1, TYMP, TAX1BP1, CCIN, C8orf34, CWC22, VCAN, RARS2, NAXE, HSP90AB1, TP53, AMPD3, OAS3, MCMDC2, SCNN1A, ASL, MTCL3, RNF213, CNTNAP5, OBSCN, TTC21A, METTL1, M1AP, GPAM, TCERG1, TUBB4A, FNDC1, SPOUT1, LRIT2, PFN2, TRAF3IP3, FLNA, ACTN4, TUBA1C, ARHGAP26, GRM2, TTN, LSM14A, SPATA31H1, NAV3, MED15, PNCK, MMP2, GMCL2, MORN1, JPT1, DSG2, TAF4, BTAF1, MAGED2, PER1, C1QL3, GMCL1, TUBA8, GMPPB, EXOC7, UTY, TUBA1B, CD99L2, USP13, MGLL, RGSL1, LONP2, MACF1, POLQ, WDR59, DMRT2, STX18, SMAD7, PPAN-P2RY11, SLC6A15, CHD4, BBS7, DELE1, YKT6, MAP2K2, TBC1D32, USP47, SP140, WDFY3, BAHCC1, TUBB4B, DDX21, CERS1, SCLY

Column: mmc12.docx-0-Symbol
Caption: Supplemental Table S11
Genes (45): HSP90AA1, SMYD3, ZNF418, SCRT1, WDFY3, NOP9, HLA-G, PSMD6, ANKRD11, KMO, ST3GAL3, H3-5, EBF1, CCT7, UFSP2, HELZ2, ZC3H18, NR1D1, RAB5B, TBCEL, H3-4, KIAA0232, OTUB1, EIF3F, SH2D7, TOP2A, TBC1D32, ATG16L1, OR10AG1, KLB, ARRDC4, PCOLCE2, HSPD1, HSPA8, TXNDC9, NIPAL4, MORC4, ZNF585B, FASN, FIGNL1, PDXK, DCLRE1C, LSM7, H3-7, MISO1
